Paper: PMC9201760
Gene lists read by software from the paper's tables and supplementary files (Rummagene). Names were converted to human gene symbols, whatever the organism studied; row order is not kept.

Column: Table3.xlsx-Supplemental_Table_S3-Table_S3_Differentially_expressed_genes_DEGs_between_low-_and_high-risk_group_in_validation_cohort
Caption: Click here for additional data file
Genes (336): SULF1 ADRB3 FRZB ENPP3 CLEC2L SFRP2 CCDC167 RAC3 C1QTNF5 PDE1B RAD54L SHISA4 FCGR3A POU3F1 UBE2T ZFP36L1 TAGLN CPEB2 SESN1 HOXC11 THBS2 TSPYL2 SMCO4 CDKN1A POSTN SRSF11 DES SMOC2 LDB2 CSF1R SCNN1G BLM DNAH9 MXI1 TMEM160 CORO1A ZDHHC3 TACC3 SIAH3 COMP NFAT5 JPH1 IGFBP2 QRFPR GPNMB COL7A1 APOC1 EXO1 MXRA5 LSP1 OLFML2B ALDH7A1 APLNR PLSCR4 RHOB COL27A1 COL11A1 KIAA1217 CRABP2 CD68 TMEM47 PLAUR HOOK1 CPNE4 NPFF SLFN11 BGN NCKAP1L PTPN1 DLX3 BGLAP SLC17A8 NTNG1 SPAG5 CYP26B1 DDX6 CDC37L1 FOS PTPN22 CST3 CTHRC1 NAF1 S100A13 ITPRID2 EGFL7 MT1G UPP1 STC2 METRN PDLIM3 DPT ANPEP TNNT1 HLA-DQB1 ZBTB16 MYBL2 SLC38A2 RNASE1 NT5DC2 ARRDC3 GRIP2 SLC17A7 DUSP23 ITM2A COL5A2 FZD1 RGS3 SRSF8 ADRB1 KDELR3 PKMYT1 ENO3 IRS2 SCML1 GIMAP2 CDC45 RNF19A PTH1R C1QA DCC ZDHHC21 SMYD2 CLVS2 RAB32 CALCB RNF141 LMO2 MMP11 MFAP2 POLD1 RPP25 DAB1 CARF ADGRG2 TEAD4 ENPP1 H2AC6 GDF10 UCP2 TEDC2 RBL2 WSB1 HCST FTO AEBP1 CD14 SPTBN2 CENPA EZR SLC29A1 PDE4B PTTG1 NICOL1 SERTM1 PCOLCE NRGN SPIN1 TAGAP ABCA5 SHISA6 SERINC1 ZDHHC20 TNNT3 ERRFI1 CD163 SPAG9 AIF1 PCDHGC3 OGA CCL18 TROAP CAMK1G CENPM SPP1 IFI27 LAPTM5 S100A9 SEMA5B SPI1 KDSR PRKAR1A NXPH4 RDX CTSC HSPB6 GJA4 AMER2 HLA-DRB1 B4GALNT4 TXNIP SELENOM RBP1 FAM110A CAPRIN1 BTAF1 DAPK1 EGFLAM RECQL4 TMEM132A TRIM35 IFI30 CALCA COL18A1 KIF18B CDH8 XG GGT5 FOXM1 C1QB SLC25A36 SNX18 FABP3 CAV2 DKK2 RNASE6 JAKMIP2 RNPC3 PIF1 PRKCB HMGA1 CD53 NBPF3 IPO5 LRP3 G0S2 LOXL1 ID4 HERC4 ATP1A1 P3H4 MXRA7 OLFM3 PCMTD2 GMFG S100A4 PCLAF TNFAIP2 PHYHD1 GSTM5 DLX4 PTGER3 PGAP1 EGR2 IL32 CAMK2N1 PRNP NDRG1 PJA2 ZNF704 ID2 HMCN1 TONSL CD52 ESRRB PRAC2 FAXDC2 AGER ADRA1A MMP9 UGT3A2 JAK1 TMSB15A KLF6 PCMTD1 GYPC SDF2L1 FAP CORO6 C1QC PTPN13 H3-3B MRC2 TYROBP VAMP8 LFNG PAPPA GTF2I STAB1 MAT2A ADD3 TRIM22 SPC24 LAIR1 H2BC21 ARHGEF6 GPR174 EVA1B CPXM1 MCRIP2 FKBP10 FCER1G DLG2 TGFBI FZD2 PDCD1 CSRP2 STAC3 INKA1 CES1 FAM163B QSOX1 FOXS1 ARID5B CD37 ZMAT1 HTRA1 FXYD5 LST1 AURKB HES6 GDF6 NPY1R SYT4 KSR1 PER1 CYP4F22 NFIX MAPK10 COL12A1 RPS10-NUDT3 PRAME HSPA12B NPY5R CHTF18 CAVIN3 COPZ2 GLCE TSPAN8 FAT4 HGSNAT CHRDL1 DIAPH3 ECM2 MMP2 CDH11 PLAU

Column: Table2.xlsx-Supplemental_Table_S2-Table_S2_Differentially_expressed_genes_DEGs_between_low-_and_high-risk_group_in_training_cohort
Caption: Click here for additional data file
Genes (114): PJVK KL CCND2 PLD5 CAMK2N1 DLG2 PLSCR4 SLC16A4 MXRA7 PTPN22 DAPL1 DNAJC6 UCP2 NCAPG PTGDS RBM11 SCN9A RBM43 SOCS2 SCRN1 TCAIM C5 ZNF827 ABCA5 SQLE C14orf132 ZFHX4 USP31 SEL1L3 ZDHHC3 PDE4D PCDH17 RNF141 CYP4F22 OLFM3 P2RX7 NTNG1 SLFN11 OCLN ADRB1 ROBO1 MTUS1 DCDC2 RDX ADGRG2 NAIP TMEM178B OLFM1 LMBRD1 HLF KRCC1 PPP1R3B EGR2 HMGA1 CDH8 NPY1R ARID5B UCHL1 FAM149B1 HPGD CPEB2 TTK PTTG1IP SLFN12 H2AC6 CNMD AURKA DIXDC1 CARF AMPD3 TSPAN8 CYP26B1 SIAH3 KLHDC1 TET2 POU4F2 CENPV CYBRD1 STON1 MYO16 DCC CYFIP2 CSPG5 TFRC CHRDL1 CDC37L1 LOC728392 STEAP3 FABP5 QRFPR FGF14 H2BC5 DTL XG ELSPBP1 CDCA7 ZKSCAN7 UHRF1 FGD4 SPP1 PTPRK SPTLC3 GIMAP2 GLCE SELENBP1 ZDHHC21 MCC RORA VAMP1 LMO2 NPY5R ALDH5A1 ST8SIA1 UGT3A1

Column: Table1.xlsx-Supplemental_Table_S1-Table_S1_Differentially_expressed_genes_DEGs_between_tumor_and_normal_tissues
Caption: Click here for additional data file
Genes (1777): NXT2 BAG3 RRM2 PTBP3 H2BC12 TNFSF13B UBE2D1 SUMF1 PTPN3 WDR75 CTHRC1 SYNPO2 EML4 PHYKPL MYO10 NEFH ECI2 SLC7A2 PARD6B C15orf61 ALG9 PXYLP1 AGO3 OLFML3 RPL36 TXNIP FNBP1 UBE2G1 DEAF1 PLAAT1 NUSAP1 CLIC5 DYNC2I2 TRIM7 LAPTM5 AGT CLIP4 HMCN1 ACTN2 UHRF1 COMP ANLN UVSSA CDC42SE2 PHYH ART3 MRLN ITGB3BP MED19 SH3BGRL3 BEX4 MYH1 RHOBTB1 ASPM PPP1R2 PDLIM7 SEC22B EFHC1 CYP26B1 LEPROTL1 TUSC3 PIEZO1 EHMT2 SOX11 COL4A2 MYH10 UGCG CIPC FKBP5 LAMB1 SFT2D2 PKIA TNNI2 TNNT3 TRIQK FLNC TENT2 ABHD6 NPY MXRA5 EMP3 CSRP1 ALPK3 PXDN ANTXR1 CAND2 TMEM260 TMOD1 TUBB6 CYFIP1 ENPP3 ACTR2 UBTD2 SLC25A6 C1orf21 NT5DC2 TAF2 HHATL PENK PITPNB UTP14A MTLN VGLL4 WASF1 PHF6 RAPGEF6 CASP2 MYH6 HACD3 CCDC71L BCO2 AKAP1 PDLIM1 INO80D NSD3 TPD52L1 C1QB SMPX PROSER1 TIA1 SETD5 RGL1 PTTG1 RCN3 NELL2 CFL2 ASPN RUVBL1 CDK17 ATP1B1 UCHL1 ZNF292 COL1A2 TMEM181 DPYSL2 F2R TANC1 TXNDC17 MYOC PLXNB2 LOXL1 AGBL5 MFSD1 WIPI1 NADK XIRP1 MEA1 CD14 SS18 NNT C1QC TOB1 SUOX FAT3 CCN2 FAM117B KIF1C ZBTB18 CAV2 HAUS3 PLAAT3 MYL2 ZNF106 ETFA ZC3H13 AQP4 PDIA4 RDH11 HMGB2 RNF144B ARPC5 SH3BP4 ANXA5 MYDGF TOP1 TUBB RPS19 AP1M2 SPIN4 PCDH17 BIN1 CDC23 PRC1 PPP4R3B NNMT SCD5 SLC5A3 GFUS TIGD1 NEXMIF CD81 SCNN1G SLC66A3 ZNF677 H2AC6 MYBPC1 HACD2 TRIM13 SUCLA2 NTNG1 EBPL ENSA CKM ERLIN1 BCL11B TNNI1 ENDOG NUP160 ANXA2 ZNF426 BRD2 RPL3L CDK4 CA3 DCDC2 NUP205 MYOM3 MCM3 NEMP1 ANXA3 TPM2 NAV1 TAP1 DBN1 WSB1 ATP13A1 TMEM87B PLPP7 PHLDB2 PNMA2 ARID1A RUNX2 LSAMP BUB1B ASB2 ISG15 TMEM176B PABPC1 PPP1R21 CACNA1G SEL1L3 SLC38A6 PITX2 ZDHHC20 CISD1 HOOK1 TRMT9B PRRC1 CCNL2 ADAM10 PTPRK ITM2A FAM91A1 DES MYLK4 ATP8B2 ALG13 RGS10 S100A1 LOXL2 RNF145 LPCAT1 PABIR2 GORAB IFT25 PPP1R14C THBS3 IFIT3 SNTA1 HSDL2 SUCLG2 MTUS1 EFS DMD NAIP COX18 ASMTL ACTL6A ARL10 NUDT5 COX7A1 GLCE CAPG DHRS7C UTP18 SMC4 SGCA TRDN GNB4 GRK5 TAFA5 FABP3 PBK CDKN3 CTSK GPX3 FANCG CD99 TLCD4 ENPP1 YBX3 CHN2 SRRT ANKRD36 CLTCL1 CAMK2A C12orf75 BRD3OS XPOT ANKRD23 CPSF6 ID3 TIMP1 PAX7 SCD TMEM38A DCAF16 TET2 TMX1 LPIN1 GJC1 CCDC90B IFT20 IGF1R NME4 GOSR1 SPTB MAOB PHKA1 ACTN3 ZNF431 ZBTB8A LRRC40 CENPF DLG2 RGS2 ATP2A1 VMA21 ZMYND8 ARHGEF18 NECAP2 YWHAQ CLTC SCARA5 RGMA CMTM6 XKR4 DUSP26 TRAF3 ADGRL1 ZCCHC7 CKS2 PPIA ZNF260 TSPYL1 NUP133 STMN3 H2BC12L MYH7 SMIM15 CAMK2G IFT80 POLI SOX4 ZSWIM6 RYR3 TP63 DKK2 TRA2B PFKM USP13 MAPRE1 SH3PXD2A HSD17B11 APOD PLIN4 PDK4 COL12A1 KPNA5 CUTC TENT5C DGUOK SAR1B VIM OCLN CXCL14 HERPUD2 PPP1R12B LBH HACD1 SPATA13 KIF20A CHD9 PGAP1 ZIC2 PAICS ADD3 TMEM108 PMAIP1 ZNF397 CLSTN2 TES SAMD4A TXN TWF1 ARMCX6 NR0B1 DCC FXYD1 XRCC5 LRRC20 MAGED2 PANK2 TKT TMEM243 NIPSNAP3B PAN3 CNRIP1 ZBTB16 SLC16A1 PRKG1 HNRNPR CENPK AGO2 GTF2E2 FBL PGAM1 FN1 LGALSL PGLS MED1 ENO3 CDK1 SET TMEM38B CADPS2 KAT6A FKBP11 NACA PCED1A PLAGL1 IL15 MAP1B CD24 NPY1R CCND1 PCLAF STK35 MYOZ1 BCL6 ZNF451 MANEA OBSL1 ARL6IP1 HMGXB4 AKAP7 AR ACADSB APMAP ZNF559 PRKAA2 SFPQ GAMT NAB1 MSH2 ITGB2 EGF PGD PDE9A FBXO3 KIF1B PCDH8 TNPO1 TCF3 ARF3 PEBP4 IPO9 SMAD9 ASB15 ZNF136 SORD ARB2A MTMR6 ADAR MYH2 C5orf24 UCP3 ENTREP1 NBPF1 ZMAT3 TP53 IVNS1ABP VGLL2 SCN4A HNMT OPN3 SEC24A WWC3 C4orf54 CAP2 RETREG1 PWWP3B TTK PLPP6 KBTBD12 GSS SYPL2 UBP1 GPD1 TOP6BL ZNF275 CLCN4 MIS18A CASQ1 SMURF2 DHX33 TCEAL8 NUDT1 MYO18B CNN3 WIPF2 NEB HSPB7 INPP4A WDR11 RTN2 NDUFV3 ATP1B3 TNNC1 KPNA3 LGALS8 TGS1 NRN1 VPS13B SH3YL1 DDHD1 HOXD13 ADCY2 CCDC14 RSF1 HNRNPH1 NBPF3 SLC1A1 PRKAB2 GUSB KCNS3 ACADM DTL CSDE1 WEE1 CTBS TUBA1B PTCH1 S100PBP ATP8A1 HJV PAFAH1B3 ATXN3 CNKSR2 EGR2 ATP2A2 ENDOD1 ANKLE2 CNPY2 CLMP BTG3 S100A11 IGFBP2 PATZ1 INHBA MB IRS2 RAB28 HEATR1 GMPR TNNC2 SGPP1 SIRPA SFRP2 GMPS CACHD1 KLHL41 TSPYL4 PNMA1 MYO1D ADGRG2 FRMD8 RBM12B CPEB2 SRPK3 CCDC34 NRAS PIGK SPRING1 AP4B1 MYOM1 CCDC171 PPP1R1A PPIP5K2 ACOT7 ZBED8 HS2ST1 BAG2 KLHL15 ALG8 CACNG6 PPP3CB LY96 BAG4 ZNHIT6 KIF11 AEBP1 DTNA HEATR5B RAI1 VWA8 PTGR1 MTMR12 MITD1 SLC30A5 HSPB3 COL4A1 G2E3 POPDC2 UPF3B TDG PKP1 ATP2B2 FOS TBX15 BOD1L1 CLIC4 SLC30A1 LDLR GOLM1 ZNF678 SLAIN1 PDCD2 SF3B4 APCDD1 AKTIP PTPN13 ARL3 MKLN1 NPTXR VPS37B CAMK1D ANKRD2 ZNF326 RXYLT1 IER2 OLFM1 UBA6 PRKCZ GMFB GTF2H1 GGH TTN PRPF38B RC3H2 SYNPO ADSS2 ETNK1 AP2M1 PTTG1IP SHTN1 PPP1R3C CLIP2 CCDC69 BBLN RAD23A MYF6 KIF15 BGN ROBO1 FYCO1 DDX39A ABAT VLDLR RRAGD NOS1 FAT1 INTS6 DLC1 UBXN8 RBFOX1 GDI2 B3GALT6 HSPB6 ZBTB33 DNAJC12 N4BP2 PRTFDC1 MCM7 GBE1 RAE1 ZKSCAN1 CFAP36 FMR1 MAP3K2 FILIP1L TMSB10 JAK1 RUNX3 UBE2S MAP3K20 EPHA4 MSN ZFP62 ENO1 SKP2 E2F3 SCN1B MYL11 MFAP4 ALG5 CRIP2 IFT52 GNAI3 H2AX MYPN TLK1 LIMCH1 NUF2 TYMS NIPSNAP2 MAP3K13 PRPF3 GCH1 PRMT2 CSPG5 PRCP SGCG TIMP2 TPP1 CEP152 ZNF667 MYEF2 IDI2 STEAP2 KBTBD7 HIF1A TMED8 SUZ12 KDM5A SEC24D PLCD4 EIF3D VCAN SIX1 MAFB BEX2 LRRC2 VPS4B MYOZ2 RCSD1 ORC5 ALG2 EXT2 TOP2A PAQR5 LUM RUFY3 THBS2 MIF AKR1C2 GEM SHISA4 SLC25A12 BTAF1 MTF2 MEF2C RECQL RACGAP1 VANGL1 PFAS VAMP1 CLEC11A RAP1B COQ8A CCT2 NASP AK1 PARP11 SNRPD1 PTDSS1 CPAP GYS1 SECISBP2L PFKFB1 MYOM2 RPN2 CUX2 POU4F2 ALDOA KLHL31 PRKACB PTGFRN NABP1 ACTR3 TULP3 CRISPLD1 TUBA1A DDHD2 NMRK2 SLC30A7 FITM1 KMO HMMR KYAT3 TRIP6 CRIP1 KCNQ5 SAP30 EEF1A1 DNAJC1 RDH5 SRP72 GPX8 DIAPH3 FBXO32 ZNF140 DDX18 MPC1 PYGM IGFBP4 HDGFL3 PNMA8A PGM1 RHBDD2 MYL3 EXOSC10 SINHCAF TXLNB BDP1 CXCR4 CCNB2 TMOD3 DLGAP5 CEP78 CNMD MIS18BP1 CMYA5 DEPTOR USP25 HOXC6 CAPZA1 OPTN WDR3 ZC3H14 UGP2 ID2 CDH8 HOMER2 PARP4 DOK7 PSIP1 ACAT1 MACROH2A2 ROCK1 PLP2 GIMAP2 KCNE3 SLC39A9 ADAMTS2 TPGS2 MSANTD2 TENM2 RAD54B KDSR GBP1 SLC44A1 TEAD2 MYL12A RIF1 TNFRSF10B SERPINH1 AMMECR1L MCM5 NUFIP2 CDK19 CDKL2 RBM20 CCNA2 AJUBA TSPAN6 KCNJ2 NFE2L1 PAPPA BUB1 ZNF711 MYLK2 CSNK1G3 MKNK2 ACTA1 SLC33A1 AMPD1 PTPRA PCNA NDUFV2 ATP11C WTAP SERINC5 MFAP2 ZNF738 TRMT13 TRIM63 TSPAN7 CCK MYBPC2 SSR1 PEG3 MYC CALCB SYNC AVL9 POPDC3 SEC61A1 VRK1 TASOR PDS5B DMXL2 PPHLN1 TGIF1 FZD1 PGM2 NICOL1 CAPRIN1 STON1 ZNF514 HSPA2 COX6A2 FILIP1 KIF14 PSAT1 NUDT11 NEDD4 ODR4 COL5A2 PLOD2 CPVL MELK GALNT11 SMARCA4 SYNM DKK3 FKBP7 LMO3 ACLY KIT HMG20B HOXD11 EPB41 GNL2 GRP SNRPA CANX IQGAP1 ANP32B DDIT4L GINS1 OLFM3 CA2 P2RY2 TSEN34 CCND2 NDUFS7 SLC39A6 LDHD ELK3 CYCS RAB13 EXT1 ARMCX2 GNG2 PGLYRP2 EIF4E3 SKI DNAJB6 RBM10 RASA2 CERS2 SIAH3 PRR13 EME1 TMEM267 CFD JUNB IQGAP2 ZC3HAV1L TTC14 MEIS1 UBE2QL1 PAPSS1 NUP85 KICS2 TMEM52 HS3ST4 GNB1 MEST FBXO40 RFC4 DDR2 TNKS BUD31 CBX4 SLC25A4 ZNF83 ZNF217 AGMAT RCAN2 MERTK WDR4 TMEM135 CHID1 ATAD2 TECRL LY6E CRYAB NR3C2 ATP1A2 MIB1 SLC47A1 PCNX4 ERRFI1 MLF1 RETREG2 HBB USP1 SLC17A8 S1PR3 SERPINB8 SMARCC1 CYP1B1 ID4 MSH6 PATJ STAC3 LIPI RGS1 CHRNB1 PRKCB FGFR1 SCG2 PRKAG3 DTWD1 FHL1 MEX3C RBM27 GDF10 G0S2 CDC20 FAM107B PON2 SPPL3 NIBAN1 LOXHD1 HERC4 B3GALNT1 OSBPL1A GPATCH2L ASNS PWP1 ANKRD13A LMCD1 HADH RBBP8 SLC19A2 CPNE4 PLN CNKSR1 PRKCQ RYR1 PLCL1 PCGF3 ZDHHC2 RBM25 CACNG1 GLG1 CBX5 LPAR1 PSMB8 PCNT AHCY STRIT1 GPD1L MFHAS1 UQCRFS1 PRSS35 SYNJ1 NCAPG NONO DNAL4 GOT2 IP6K3 SALL2 BTBD7 PGRMC1 SLC20A1 ERCC6L2 AEBP2 FUBP1 NDRG2 MLYCD ATP1B4 ASB5 CMTM4 NDUFS1 ATR EIF2AK3 SHC1 AAMDC XIRP2 GDAP1 SRSF1 TNNT1 GPR157 ZNF430 SPTLC1 SH3BGR LPL MARCKSL1 TM9SF3 TRAM1 ZNF518A CEP44 TPR YIPF5 SPTAN1 CENPW H2BC9 HIBADH SERP1 KIRREL1 GPR137B SLC16A10 EDIL3 GAS1 ABRA RIPOR3 DSEL NUP50 FYN RPS4Y1 ASB11 ASAP1 CFDP1 CPSF3 COTL1 LIPA UBE2Z SH3BGRL CKMT2 LRRC58 MLIP CD36 RAP1GDS1 ZNF512B CHD3 MSS51 CCNB1 ANO5 OBSCN PRPF40A PDZRN3 FHOD3 TCEA3 ZFC3H1 BTN3A3 GPAT3 ADRB3 TOPBP1 KCNA7 AGL TYROBP TNFAIP6 NRAP SSR2 KDM5B METTL14 PRMT6 RRBP1 SLC39A10 TM6SF1 C8orf88 COQ9 UNC45B ZNF121 UBE2J1 PHKG1 HRC MAGED1 MYLK TET3 RHNO1 SLBP RORA CACNA2D1 SPAST GOLGA8A TUG1 UBAC1 XG HELLS GART AP2A2 PPFIBP1 HMGCR ZNF791 TCFL5 TRIM59 PPAT CCT3 FLNA DCK PTP4A1 TCF12 ANK2 DCTN5 CUL4B EGR1 KIDINS220 CDH11 MR1 MED28 RAB31 CAP1 KBTBD6 ZNF367 SLC35A5 IDH2 OLFML2B DNAJC9 DCP1B LRATD2 SEC23B RPL22L1 DYNC2H1 TPD52 SEC11C ZNF226 CAV3 ATP6AP2 ARL15 WDR19 PELI1 ENPEP CSRP3 PRXL2B HACD4 CHCHD3 CDK14 PDK2 TRIM72 CORO1C BCAP31 HMGN5 PDIA3 PGM2L1 DAB2 PPARGC1A SPP1 MAD2L1 LINGO1 LONRF1 NMI CEP15 ENPP4 SMCHD1 ITGA7 LMLN TOP1MT CBFB PTPRF KTN1 TRIB2 XRN2 DLAT SLC26A2 METTL8 THOC1 PPP2R3A CASQ2 POSTN LGALS3BP CTTNBP2NL P2RX7 ANKRD9 ADPRHL1 STMN1 RBP1 BEX3 MTCL2 ZNF595 SSH1 GXYLT2 COQ10A RFC3 HARS1 PDLIM3 CNTRL IL17D KDM3A SERPINE2 UBXN7 PAIP2B SACM1L SRD5A3 PDE4DIP SMTNL1 FAM13B BRD8 NAMPT GPATCH1 CBFA2T2 H1-10 ACTB GPT2 NOTCH2NLA ECT2 DNAJB14 FEM1A SLFN11 SVIL SMC1A FAM169A DAPK1 BCL10 TUBA1C ABI2 CLDN1 DCHS1 PLOD3 BASP1 KRAS ZFP36L1 FAM111A CAND1 ATP10D GJA1 ZDHHC21 TCAP MVB12A TRA2A TOX2 PDCD6 BNIP3L RNF138 CYB5R1 TIPARP WDR54 TSPAN13 PABPC3 ARPC3 LOX EDNRA RPS6KA3 NUP35 IDH3A HMGN1 NEK2 KANK2 ADNP2 SMCO1 FABP4 RO60 GLMP ENO2 NEXN GAS2L3 TCF25 FAT4 RHOH RAD51AP1 FNDC5 SYNPO2L TACC2 PPP1R12A STEAP1 CPED1 PHF13 STARD13 SLC35B3 APEX1 TPM3 WASHC4 CAVIN4 EYA4 AURKA CSAD SGCD MID1 PTP4A3 SSR4 ELOVL6 DICER1 CD109 ALDH2 FLI1 LDAF1 RCAN3 CRYZL1 CFAP97 PLTP ELOVL5 PTMA LMOD2 HAUS1 SPARC STK4 PCDHB16 DYNLL1 ZBTB21 DCAF6 IGF2BP2 APELA CDCA7 COL11A1 DUT PRAC1 PGAM2 CAMKK2 ACTC1 POPDC1 ITIH4 SYT1 BRI3BP EIF2AK4 CCDC6 UQCRC1 BZW1 PTBP1 NUP58 ARSK TMEM68 GYG2 PRDX4 NDC80 IKBIP PRPS2 COL16A1 HSPH1 SMC2 GALNT7 COL3A1 DBF4 SH2B3 SAT1 BBIP1 ACER3 SNX18 DNAJA1 ADHFE1 CBR4 ANXA1 DOK5 FZD2 TLE4 MGAT4B CACNA1S PMS1 KLHL40 TBC1D16 ISYNA1 MARCKS UBR3 RBM3 ARL13B MDM4 PHKB STRADB ALCAM GPX7 INTS10 SRL TMEFF2 TWIST1 CAD DSP UMPS TPM4 PLEKHA8 HSPB8 ZMYM2 NME1 ZWINT CRLF3 SRGAP2C SUCO IMPA2 TMEM98 MSMO1 ALG14 DEGS1 CORO6 CDC7 MYL1 ANOS1 ASB7 IGFBP5 LYRM4 CCDC88A RBM24 PACSIN3 NDUFB10 PLIN5 DIS3L2 CHCHD10 GOT1 DPY19L3 DCAF13 RCOR1 TMEM263 LASP1 USP31 GAS2L1 CDCA7L SLC25A34 TGFB1 MYH7B TPBG CKS1B SLC25A5 EXOSC4 BBX STRIP2 CAMSAP2 DST GAR1 TNFAIP8 TRNT1 ZNF124 KLHL42 HEBP2 RANBP1 BAMBI ZNF84 MBD2 RARRES2 COL8A1 CEP164 EPM2A EEF1A2 AMER2 ATP1A1 HDAC1 APOBEC2 SLN IFT74 DNAJC10 CLIC1 DCLRE1B HNRNPA1 CKAP2 RAB8B C10orf71 DDB2 CAPN3 POU3F1 RAP2A TMED3 SOS1 EPB41L2 LSM7 SNAI2 ACTN1 PPIB GHR ARF6 ZWILCH CCNY FHL3 ANK3 MYH4 PALMD MMP9 TRO FBP2 PHF20L1 YWHAZ POT1 ARID4B LRRC39 TAF1D LYPD1 CYP4F22 RNF135 HSPA13 LTBP3 MYOT SIX4 TBC1D9 TMEM9 JAKMIP2 UNC119B NBDY TPX2 MDC1 COX6A1 CARD16 ABRACL ITGB1BP2 HAUS6 CLIP1 ATL3 SOCS4 ZEB2 SEC61B USP53 PIGG NT5C3B BAZ1A KAT2B FIGNL1 GLCCI1 ZNF395 TRRAP RCC2 YEATS2 MCM6 EGLN1 NPW TUBB2A SMN1 PLPP5 SURF4 ALDH7A1 MED23 TRERF1 PTPRS CKAP4 TRPM4 RPL3 RSPO3 BEX1 ASXL1 DHX40 ERI1 TMF1 DNER TRIM14 NLGN4X CARNS1 TMPO CHSY1 RRAD OSBPL8 DUSP6 GAK KHDRBS1 ZNF266 WNT5A TRIM28 LDB2 LZTFL1 HSP90B1 CCNL1 CBLB RYBP PPP1R3A DOCK7 PTGER3 TXLNA AOPEP COL5A1 PDHX ACYP2 PCDH7 FBXL14 RAPH1 FLVCR1 DNMT1 FSD2 SYNE2 EIF6 FKBP14 SMYD1 C1QA KPNA2 SUPT16H BTG1 FOCAD KIF2A SLC71A1 ASB4 MED16 PFKP STIL NDC1 UAP1 TENT5A SYNPR VDAC1 TWSG1 SOD2 TFAP2B UBE2C ADRB1 PHF14 CCNC LRRC59 TMEM182 RNF182 COL6A2 CYSTM1 CENPU C1orf54 MITF MSRB3 EZH2 C11orf96 TRIM54 ASB12 U2AF2 JPH1 ZNF618 NIFK MSX1 MARVELD1 GYG1 GATM SPIN1 COL4A3 POLR1C ACSL1 RBM11 NKX2-2 ZNF704 LMOD3 MACROD1 GAS2 ILF2 PLSCR4 TRAPPC10 PPDPFL STAT6 C5orf15 RBM12 KCNE4 SMTNL2 EFCAB7 TMEM45A TMEM165 UTS2 ADNP SMIM14 KAZN DUSP10 CYBA RABGAP1L CIMIP2B KLHL9 XPO6 PRKDC GSR LOC728392 CDC42EP5 MGAT2 ANK1 RPE SRSF7 PMEPA1 TBCK CCNG2 ANKRD36B FCGRT SGO2 ZFTA COL1A1 IGDCC4 TNC NOP58 TCEAL9 EZR ZNF12 IFI16 HOXD10
